Paper: PMC10932118
Gene lists read by software from the paper's tables and supplementary files (Rummagene). Names were converted to human gene symbols, whatever the organism studied; row order is not kept.

Column: ijms-25-02763.nxml-Table_1-Group
Genes (12): MMP8, MMP9, MMP15, MMP17, MMP28, MMP23B, MMP26, MMP20, MMP24, MMP10, MMP27, MMP16

Column: ijms-25-02763.nxml-Table_1-MMP
Genes (12): MMP2, MMP12, MMP15, MMP17, MMP13, MMP14, MMP19, MMP16, MMP3, MMP7, MMP24, MMP25
